Paper: PMC9357191 (part 3 of 28)
Source: Rummagene, which extracts columns of genes from supplementary tables. Genes are given as human symbols even where the study used another organism, and not in the table's order.

Column: cir-22-0040_supplementary_tables_s1-s7_suppst1-7.xlsx-Supplementary_Table_S3-Unnamed_17
Caption: Click here for additional data file
Genes (536): SNX6, PTGS1, PCTP, MIB2, ZBTB11, GTF2H1, YJU2, SUV39H2, TERT, EMC2, ZNHIT1, PABPC4, MTSS1, CYBA, URM1, MIF, IL6ST, CSF1, SLC25A17, NUP50, S1PR4, LAT, PER1, CXCR6, NTPCR, MEIS3, MRPS15, PRR15, ADPRM, AMHR2, USP38, CTNNA1, FAM3C, TECPR1, SIRAL1, FAM107B, RSRP1, ACSS1, NOL8, RPS6KC1, PSMD1, PLD1, CYBB, LAMC1, GSPT1, DOC2A, SLC25A37, TSN, HASPIN, REL, RREB1, ODF2L, S100A4, LDHB, BLOC1S1, APTX, KLRC2, IGF2R, PDE8B, PLP2, ALDH7A1, SPRING1, DSTYK, COIL, RHOQ, E2F3, LRRN1, MMP2, HSD11B1, CKLF, TNFRSF18, PLEKHG2, ZNF583, QSER1, MRPL11, OSBPL5, PRKCD, GPX7, WNT10B, LFNG, ID2, CD8B, CXCR4, ZNF281, COX6C, SSR1, MTMR14, CDKN2D, SPATS2, OCEL1, ZBTB42, RNF130, TRIM68, HPCAL1, MBTD1, GPX4, ACOX3, LITAF, CYTH3, PABPC1, VMP1, STK38L, ITPR3, GART, SGK3, MBD5, GATD3, CDYL, DENND5A, IRF1, ZSWIM7, SLC19A2, FUT8, NOTCH1, FCRL5, LAMP1, ART3, ITM2C, RPS2, ZNF622, RAB33B, PBX4, RIF1, ERCC6, CD38, CEP164, UBE2E3, CDK2AP1, NSUN5, PLEKHM3, TARS2, CDHR5, SLC7A6, CFD, IQGAP2, ATP5MF, LPCAT1, CD200R1L, TRIP11, KIF26A, SDHAF4, TEAD1, CA4, TRAFD1, POMC, KIF13A, PTX3, HMCES, EPB41L4A, CAPNS1, DOC2B, BRI3, CXorf38, DCAF15, ST3GAL5, RBBP7, DDX46, PRSS12, CRACD, CNGA2, GGH, COPS2, CKS1B, TNFRSF9, UBXN2A, RAPGEFL1, HIP1, KCNG1, REEP5, ABTB3, NOL4L, ADAM18, ZEB2, ALYREF, MOAP1, MSH2, TJP2, KRTAP19-1, ESYT1, CCDC61, CNNM2, CCND1, DENND3, TUFT1, RAD50, NUP93, HLA-DQA1, B3GNT5, DNAI3, ARIH2, TMSB4X, RSU1, RASGRP1, SCNN1G, PRB4, LGALS1, SCYL2, CD74, CCNB1IP1, MPPED1, SERPINH1, CEP104, LGALS3, PIK3R1, CROT, ALDH9A1, CUX2, ATRN, CTSA, PTTG1, MTMR12, SH2D2A, TIMELESS, MYB, RGS19, PJA1, RANBP1, SSTR5, NAIP, ICAM2, PIGC, FNDC7, GCNT1, RBL1, RBM11, OCRL, MED17, USP18, TNFSF11, PDK3, YIPF2, RETREG2, FAM168B, CA2, GMPR, SRF, KLRG1, RPL3, SDC3, ZNF786, TNFRSF1B, CHERP, RAB11FIP4, DOCK7, SBK1, COBLL1, GRAMD4, MYD88, PTGS2, RPL23, SOD2, FBXO8, BLOC1S5, WDR83, TTLL3, ATG9B, EPHX2, RPL10, MRPL18, DHX58, EVC2, TMEM266, EAF2, ANP32A, COX17, RPSA, PRF1, GZMA, PPRC1, H2BC3, SHC3, OPTN, CNP, IRF9, SLC10A1, VAMP4, AACS, PLOD2, CCL24, CLDN4, IL1B, AKAP12, SCLY, PRRC2A, STRADB, PRDM16, GID4, SLC33A1, ZNF277, FABP4, CCND2, CD7, GSN, OSBPL8, B4GALNT1, WDR1, DNASE1L1, XPOT, M1AP, SPC25, KRT80, CCDC146, SNX25, EIF1AY, NDST1, SCARB1, MRPL16, SLC24A1, ASPM, KLF7, MX1, PRCC, SDC4, THEMIS, NCR3LG1, CYP4B1, FAM193B, TMEM101, THEM4, THTPA, CDC42SE1, ERAP1, S100A10, CMPK1, KCNK6, ZBTB12, APOBR, SLC39A13, IDH2, PLEK, CBLL1, ARHGAP6, FCER2, IFI44L, DNLZ, VKORC1, MRPS11, ZNF521, ZFP36L1, UBE2E2, RGS12, CALM2, RBPJ, MARCKSL1, NDFIP2, NCSTN, CKS2, BSCL2, IL18RAP, MUC6, SYNE2, IFRD2, GNB4, KLF4, CENPE, P4HA2, AGPAT5, URB2, SLC49A4, F13A1, GRPEL1, KLRD1, SLC35D4, RPS14, KIT, PDGFB, RWDD4, SELENOP, FASN, EBP, TEX35, SFRP2, PYHIN1, TLR7, CLEC2B, GMFG, PPIL4, LY75, MYLK, RAB2A, MRPL32, BID, GZMB, CDPF1, DRICH1, SH3PXD2B, HYI, CD101, HIBCH, TRAF3IP2, NIPAL1, ITK, PYCARD, PGM1, GADL1, S100B, IGSF9B, KCNAB2, FHL3, VASH1, ADGRG3, PTPRC, CD52, NCAPH, FBXO21, FUCA1, ALX1, C5orf22, ANXA2, TBCK, PSMB6, MCTP1, TTC39B, PKMYT1, PHF10, MPHOSPH9, CLDN11, PHAF1, CUTA, THAP4, NDUFS4, CTSL, GSX1, ZNF398, OSBPL3, USP13, ST8SIA6, GPNMB, ZNF530, ACOD1, RAB3IP, EGR2, GRK6, RCC1, RPS6, IFIT1B, PLCG1, EEA1, NEK2, HEG1, PDLIM7, MPRIP, RAP2A, KIAA2013, PARM1, FASLG, TBC1D30, CACNA1C, COTL1, PAK1, SIPA1L2, ACTR1A, SPCS2, UQCR11, PCDHA12, FAM241B, TLE5, RIOK1, PRC1, ARL5A, FANCC, EPC2, DYNC1H1, TMEM108, AP5M1, HTT, LYN, DEFB119, APMAP, CAMSAP2, KRT81, CHMP5, LAP3, MICAL2, TSEN34, HSCB, RPP25L, ADGRG1, PRR5, KIF9, SUDS3, ING2, SERPINA9, PELI1, ISY1, IDH3A, SLC29A4, BCL6, BBIP1, JAK3, TCTA, CDC45, BSN, TUBA1C, MYLIP, IMPG1, RPS19, SP4, INPP5F, GRIP1, HERPUD1, CCR5, RARRES1, LBR, KRTAP1-1, PXN, TSPAN32, LYST, TAF1A, RBBP9, TRIM28, PSMB9, ANGEL2, XPO6, GABRA1, CCNB2, ARMCX2, BRCA2, KIF5C, ATP5MJ, MKI67, OLFM4, TMEM242, LARP4, PPP1R15B, CRIP1, TCF7, EML3, SMIM8, CST7, SLC38A10, ZNF236, SLC4A1AP, NRGN, EDRF1, PDCD7

Column: cir-22-0040_supplementary_tables_s1-s7_suppst1-7.xlsx-Supplementary_Table_S3-Unnamed_18
Caption: Click here for additional data file
Genes (539): NBEAL2, ELK3, CD74, ST6GALNAC2, PFKP, DOCK7, CHST15, MLKL, ISG15, ATG2B, PDE2A, MOCS2, ADISSP, SSMEM1, SETDB1, COL4A6, SKIL, VBP1, STING1, EPHB4, APOC1, DDIT4L, ADGRG3, C1QB, RHOG, RPL37A, PLXNC1, GLRX, P2RY10, RAP2B, PLIN3, ENTPD1, SEMA6C, TLCD1, MCM2, DNAJB6, POP5, AZI2, RIOX2, ZSCAN9, IFRD1, MAST4, CDKL5, AMH, SNAP47, SNRK, KDM2A, FBXL19, CCDC88A, SNX33, TMEM245, PACS2, LCMT1, DAXX, ZSCAN20, AGPS, UBASH3A, RBPJ, ARHGAP33, CREBL2, XAF1, H3C7, APOOL, TNPO3, STIM2, RPL37, PTPRJ, BID, MRS2, FKBP9, IRF8, NDFIP2, ADAMTS19, SLC48A1, CIT, PKD2L2, LTF, ATP6V1D, EIF1, SPSB1, HLA-A, TAF4B, ZNF653, KIF2A, LIMK2, GSTP1, ADCY6, CHEK2, UBL3, H2AX, MLLT6, INSR, ZIK1, DRC12, PON1, CHRD, KLRB1, LATS2, ALCAM, NR4A3, LPCAT3, CDYL2, PRKCG, MS4A14, CBFB, EZH2, C1orf122, HSPA1A, RAB3IP, MYH4, ZBTB21, SLC25A51, EPS8, SLC7A5, SNN, ZNF484, MED8, ACO1, SNX14, PILRB, DBNDD2, CENPW, CAMK2G, TIRAP, CGNL1, SUCLG1, RAB27A, USP4, IFT52, HTR2B, CD1D, CCNB1, PRDM16, NOG, ICAM2, KIF3B, SMPD1, TBC1D20, ZBTB2, GRIP2, STARD3, SIVA1, ARHGAP31, UBE2G1, MRPL35, SMO, IGF1, SELPLG, PSPH, TARP, FILIP1, ENTPD2, TOP2A, CCL3, SH3GLB1, GPR65, PTPN13, COTL1, YAP1, SRSF3, SH3TC1, SARAF, GZMB, EIF3E, IL11, GPI, LCK, EBI3, CYP4F2, GALNS, BEX3, GCFC2, SCD, BLK, FASLG, PAIP1, MAGED1, FUBP1, NSMCE4A, MYDGF, CIPC, RAB1A, ANXA1, CHURC1, MPC2, COL3A1, SLC35F1, LAMB3, SNRNP40, CCR2, L1CAM, KCNK4, PRRC2B, FXYD2, BCDIN3D, MIEF2, GINS2, FOXM1, DAPL1, NCOA2, XRCC6, FXN, RFK, IL15, CDC37, ASNSD1, ATG5, ANO2, CYB5A, HEG1, WBP2, ANKRD28, CASP3, GBP4, NUP210, ATP1B1, HDAC3, HHEX, RPS3A, ZSCAN2, FAM3C, AFF1, MTF2, KRT79, VKORC1, CAB39, TIMM9, NCKIPSD, TEP1, UBXN2B, CNIH4, HCFC2, DPF2, CTSZ, FANCA, FBXO43, SLC6A8, C9orf85, INO80E, DYRK3, ARF1, CLPP, EGR3, GJB1, AKT1S1, PCYT1B, PXK, GEN1, MZT2B, RPS15, REG4, DAGLB, TNFSF14, CASC3, CERS5, DTD1, LNX2, TAF9, CYP4A22, RGCC, SPINK4, TBC1D5, PFDN5, TMEM259, SOCS1, FCN1, ART5, PRDM1, AKTIP, JDP2, PLEKHM3, TEX261, ZXDB, BTLA, PTPN2, BRD7, SMAD7, GNA12, LRRN1, CHST2, PTEN, SOCS3, ARHGAP8, CYFIP1, SFXN2, HNRNPLL, COL6A2, ABCC12, PIP5K1A, FAM229B, GK5, MSANTD3, MNS1, RARB, CXXC5, ZDHHC14, CADM1, HLA-DQB1, HMCN1, KLRG1, EIF5B, DUSP6, PSRC1, ATF2, SETD1B, SUZ12, GLE1, RFC5, EEIG1, TYMS, PRAG1, AXL, NIP7, CDC25C, CD3G, ATP1A4, MAP3K5, SLC7A7, ABI2, DCT, GPRASP1, FAIM2, ZNRF1, SGCB, SYCE2, RAB9A, RAB31, CYB5B, ESM1, ST8SIA4, RPL35, CXCR4, DIPK1B, UBA7, ACP4, ITSN1, ALX4, MUC15, MCCC1, RCVRN, TBC1D4, FKBP5, ALOX5AP, HASPIN, CALHM2, ANXA8, MME, WHRN, PSAP, ZC3H7A, JARID2, INKA1, LGALS1, FRG1, ATP6AP2, FOXN1, ATM, PSMD12, DMD, SEMA6D, CTBS, BRD1, FAM131A, BCL2L10, KATNA1, SLC20A1, PEX3, NRIP1, SHISA9, PKIA, RUFY1, AQP12A, LGI2, WDFY2, FCGR2B, KIF18B, HAUS2, PSMA1, DAW1, EDEM2, NUDCD3, SPCS3, WFIKKN1, SATB1, RELT, FEM1A, MYO1E, DDX1, TWSG1, CTSS, HSD17B11, HSP90AA1, RFLNB, TRNAU1AP, RORA, RBM7, CEP97, FASTKD2, FSCN3, UQCR10, DIS3, LITAF, APPL1, TNF, PTTG1, STMN1, ZFP36L2, RPL27, NOD1, NOTCH1, QSER1, VWF, TF, MLLT1, GZMM, PLD1, KLK13, DUSP12, FAM168B, LARS2, GJA1, MTMR11, IFI27L2, ATP2A3, CRELD2, DIAPH2, PDGFC, XPOT, NCAPH, GASK1B, RABEP2, HNRNPU, MRPL10, MALT1, ENTPD7, DFFB, RPP14, RANBP1, DYRK1A, SLC43A1, SYNGR2, PSPC1, PPP6C, CALM1, NIT2, ST3GAL6, PLSCR3, TNFRSF1A, AGAP2, EDAR, SETD2, PNO1, CD48, C16orf78, CMTM3, ACTN1, TLR7, WBP1, CASP8AP2, SLC25A35, CLEC4E, IQGAP2, N4BP1, SERTAD3, HILPDA, TMEM183A, ADAM9, FAP, C1orf216, MAN2A1, RGS10, CWC22, ABCC5, ST6GALNAC4, SESTD1, FAM193B, FBN1, TREML2, OTUD6B, MRPL15, PCGF5, ABRACL, DCK, P4HTM, NREP, RCBTB2, HERC4, EXOC8, B3GAT1, SLC2A6, CCR5, ZBTB48, STOML3, UCK2, FILIP1L, HAVCR2, ZDHHC16, SLIRP, NANP, ACOT8, RPS4X, LYAR, A2M, IL7R, SPI1, ZZEF1, SLC36A1, RNF113A, TUBA1B, IFITM2, PGAM1, RPRD1B, SEC22B, TSR3, PKD1, TCF7, CYP4V2, RASL11B, HSD17B8, MOB1A, ZRSR2, POU6F1, OR2H1, USP44, DCTD, PMEPA1, HERC5, SMN1, GPR183, FABP5, VPS9D1, CTSV, POMP, CD8A, BTBD3, ITGA4, LMNA, IFNGR2, EFHD2

Column: cir-22-0040_supplementary_tables_s1-s7_suppst1-7.xlsx-Supplementary_Table_S3-Unnamed_19
Caption: Click here for additional data file
Genes (534): POLR3GL, SCLY, FBH1, ATAD3A, GIPC3, EHD4, TGFBR3, KLF6, KLHL20, MYF6, HPCAL1, HOOK3, ADAT2, BBX, CENPE, GLRA3, GPN3, CDK2, PFKL, RNF39, MAN2B1, DDX21, NBR1, FHIT, TUBA1A, STEEP1, PCDHB2, GSK3B, AP4B1, NRP2, DPCD, RGL1, KIR2DS1, DDX51, CHST11, CYTH3, CSF2, S100A4, LMBRD1, LMO4, PCCB, CUTC, XCL1, KLF2, HMGB3, ACP1, SLC9B2, ACP5, HAND1, PFAS, CIB1, VANGL1, RAN, SGSH, SLC2A1, EGR2, ARL5A, DAPK1, ENDOU, EPAS1, LOXL4, CAPN2, SESN1, PGAM5, PTGS2, SLF2, PRR5L, IGLL1, LGALS2, PIM1, TRPV2, SEMA3D, ABCB8, RAP1GAP2, KDM6B, ADAM9, DPH2, DBI, TNFSF8, SLC52A3, IPO4, ABTB3, CRNKL1, MCOLN2, DDIT3, TSPAN31, NECAP1, CD59, CADM1, KRTCAP2, LGALS3BP, ERICH6, OXLD1, NDST2, TACR2, ALG5, DSC1, MAPK11, TYMS, CHST1, AHNAK, POLR2C, ALDOA, NOSIP, ALDH16A1, NMU, FABP5, ACOT11, ZBP1, AP4E1, SMAD3, ZNF175, IPO5, TOP3B, TMEM70, JARID2, TAFA2, TUBD1, CMPK2, TSPAN18, SNN, GINS2, MYDGF, SMAD7, POLB, ABHD17B, HSPBP1, KCNK10, GPATCH3, STARD6, TFDP1, POLE3, EPS8, SOX15, MIA2, PHF20L1, FYN, FAM114A2, CTSD, DENND4C, TRPM6, SGK3, BLTP2, MAPK14, SLC9A9, UBE2K, CNTLN, XAF1, HSDL1, MIF, BAMBI, PDLIM4, RPL7, SLC25A23, RGS14, UBA52, CBLN2, MCMBP, IGF2R, GKN1, EPHX2, NOC2L, IFI35, NEK2, UBXN8, KTN1, PPT1, RNASET2, ATG16L2, CRTAM, ATL2, ZC3HAV1L, MIMS2, ZNF25, ADH5, PIK3R1, TESC, NEURL2, TRIM26, FANCM, PASK, PDRG1, PRDX3, C11orf91, TXNDC17, CARHSP1, CALU, CDKN1A, TMEM71, TC2N, CLDND1, AMPD3, ALDH6A1, ANKRD54, GLG1, CALR3, NUDT5, TBL2, H1-4, TRIM5, IQGAP2, TMEM267, FANCD2, TIPRL, APP, TGFB3, MT-CO2, HCK, CLTC, EPB41, GPRASP2, ADGRG3, CNPY3, NSF, AMZ1, HEMK1, SCGB1A1, ACOT7, RAC3, IRF9, OAS1, ENG, P2RY2, SFXN4, SAMD4A, ST8SIA1, DCAF1, CYFIP1, ATP5MC2, FRY, TSN, MFAP3, TACC1, UBAP2, E2F8, ELK3, PIK3R2, HRG, HMGN3, RCN2, PYGO2, LDLRAD3, CXCR4, TREML2, EEF1B2, SLAMF6, AKR1B15, P2RY14, KLRK1, PAPSS2, RPLP1, FASLG, NAMPT, ALDH7A1, ASB6, TWF2, UAP1, ISG15, DSN1, DMRTB1, PRKCA, CTNNAL1, TNFAIP6, C3AR1, BTN3A1, PRMT3, NFIL3, PURA, USP24, RNASEH2A, SMAGP, GSN, TMIGD1, GTF2A2, HSD11B1, FN1, ERH, DDX47, TYROBP, ITPR3, USP16, ZEB2, GBA1, UNKL, COG4, MRPS30, YWHAQ, RBPJ, SIAH1, CAMK2G, MTMR1, DKC1, GJC1, ST14, AKAP8L, EMC1, NHP2, ADGRD1, AURKB, HMGN1, RPS12, AMIGO2, DUSP12, GPD2, LATS2, BEX3, CD7, NUDCD2, TCEA2, ANKH, PPP1R36, IL7R, CBX6, ADGRG1, LRRK1, C15orf61, KLK11, UBC, IFI27L2, MIDEAS, ESYT1, LCP1, PTGR3, PLEKHH1, GCNT4, DBNDD2, ETV6, BUB1, IL1B, SEC16A, CRY1, PRKCB, FEZF2, RBMX, HERC1, NME4, AKAP1, WNK4, XRCC1, BAG2, RPL13, CD28, HRH1, L1CAM, AVL9, SCN7A, RNF19A, MED28, SYT10, PTK2B, CPD, IPO13, APOL2, ID3, RAB4B, CFLAR, RRAGC, SMG8, CWC15, LYST, MBNL3, PERP, MRPL2, FBXO45, AMPH, CD200, AQP9, FLT3, RCBTB2, FKBP4, GPN2, TRAK2, CORO1C, DGKH, VDR, CTSF, GZMB, IFITM1, RUNX3, ICA1L, ZNF396, ART3, SPRED1, ACTR3B, PSMD7, MALT1, NDUFB5, DGKZ, EBP, ADCY6, SPRED2, ACTB, SEC24D, CCND2, AIFM1, FAM120C, ANO10, COTL1, SPRY2, POU6F1, AS3MT, MEAF6, PTS, ZNF516, FCGR3B, PANK3, NOD2, MDN1, PPP1R15B, ARL4C, HDAC5, SIKE1, RPL10A, HK2, GALNT2, USP38, UPB1, HAO2, FAU, FLACC1, SMC5, MAGIX, ARHGAP26, SPN, CTLA4, BCL2A1, RBIS, NIBAN1, HSPE1, CD1D, CCR2, LDHA, GADD45G, MRPL37, MAP2K7, TASP1, MAPKBP1, RPS2, SLC29A4, ATRAID, TNIP3, CXCL16, MSL2, HAMP, HTR2B, CSK, PDPN, CPT1C, HSPH1, GRAMD2B, CPPED1, SLC22A5, LMAN1, NUF2, MYB, HLA-DOB, COL4A1, IGF1, TMEFF1, IPCEF1, FXYD7, CCR7, XRCC5, RAB29, ZDHHC16, A4GNT, SOD2, FLRT2, H1-2, CLDN25, ANKRD12, FASN, CHCHD2, AIRE, PDXDC1, ADAM28, SLC1A5, GLI1, NOL10, PLEKHA1, ZNF189, RIMKLA, PEF1, THUMPD2, GEM, PPFIBP2, AMPD2, FRRS1, JAK2, ANXA2, TBXA2R, S100A10, PKMYT1, KLHL30, MFHAS1, ORC2, RECQL, PRMT2, SORT1, SNAPC4, PDIA5, SLC25A38, MDM2, KDM8, PHACTR3, GALNT4, AMPD1, ITGA4, ODC1, MIF4GD, LAMP3, AFG2B, FOSB, CARD6, FARSA, HPS6, WLS, NBEA, CPSF7, PLA2G2A, DNAJC1, KLRD1, PDE4DIP, SYT7, EMC6, CHADL, MGST1, SPI1, TDRP, ITPR1, FARP1, IMMP1L, ZBTB35, CDC14A

Column: cir-22-0040_supplementary_tables_s1-s7_suppst1-7.xlsx-Supplementary_Table_S3-Unnamed_20
Caption: Click here for additional data file
Genes (543): PDPR, CDK5RAP1, ARHGAP31, ITPRID2, GPRASP1, SLC3A1, DGKD, MDH1, ENDOD1, LZIC, SIRT3, IFIT1, ZIK1, ALG8, SPAG9, F2, CIP2A, PACRG, FOXRED1, RPL4, TAF4B, AVPR2, FOXP1, CPS1, SLC25A53, HAL, MPHOSPH10, PLAT, LAMTOR5, IFNG, MICU1, FAM133B, PLCG1, SIPA1L3, STX1A, CDC7, LIME1, TNRC6C, PLXDC1, DDIT4, MDFIC, RIOK2, ZNF775, ANK1, CERT1, NOP58, RPS11, SEC14L1, SOAT1, CD244, ADAM33, GLRX, SMC5, TIAM1, OGDH, CHST13, PCCA, ITGAV, MRPL40, ZNF606, CABYR, CCR10, HSP90B1, RGS16, DCAF17, PDE8A, PSEN2, LPIN2, RBL2, NHERF1, ABCC9, TMEM120B, CD8B, GZMB, TACC3, LAMP1, BUB1B, RREB1, SYNE3, NTNG1, RCC1L, STRA6, RNFT2, ENTPD1, ERMP1, GLA, CHAF1B, PTPRF, DUSP1, MX1, PDS5B, NOA1, TNPO1, CNN3, RPL11, SPIN4, ARFIP2, GZMA, PHC1, CHFR, RILPL2, MAML2, YTHDC1, SMTNL2, HLA-DMA, HMGB1, RNPEP, XCL1, RALGAPB, JCHAIN, ETV5, CCPG1, IL9R, DYNC1H1, ADTRP, VWCE, DDX1, CLCF1, CSNK2A1, SOCS1, MAPK6, NFIA, DUSP2, NEK1, BCL2A1, FAM219B, UBD, IFI35, SATB1, S100PBP, RGCC, ZMYM2, ATP1B1, FLNB, ARL5A, SOWAHA, MAP3K4, KIFAP3, IL7R, CAPN5, FAM234B, VAMP5, EEIG1, C11orf24, GALR3, RDH16, MT-CYB, TUBB2B, KCNQ5, ZPBP, LFNG, WNT5A, GPR84, BTNL2, ST6GAL1, TARP, FLT4, S100A13, MGAT3, SNRPD1, ZNF341, CXCL10, ZFP28, CD99L2, PRKDC, ANXA2, VIPR1, MAFB, DCTN6, SLC60A1, H4C16, CHEK1, GINS4, ADD3, ZPR1, FRMD6, STMP1, PRRG1, ANGPTL2, AS3MT, GPR37, ZNF263, CARD6, RPL32, PTGR1, ZEB2, RPSA, ATP2B4, TTC14, APOBR, CRYBG3, MAPK14, YTHDC2, SNIP1, ADAM23, ZCCHC2, TOR1AIP1, INSM1, TSPAN31, H3-5, SSH2, CAMK1D, TRAPPC6A, ZC4H2, CFL1, RAD51AP1, COX20, CD320, LYST, TIMM13, CTC1, SRCIN1, ZNF318, KLHL21, DNAJA1, RIMKLB, PIM3, TNFSF11, HLA-DRB4, BACH2, ESR2, ZRSR2, PAM16, MMP24, MAPKAPK3, ACAP2, RNF14, ZMIZ1, CST7, MSMO1, PPP4R4, SLC2A11, ME1, KDM5A, WDR26, PTPRJ, ARL2BP, MLEC, SKA2, MDC1, PDK1, ORC6, UBR7, HLA-E, PLAAT4, CHSY1, NFE2L1, RRAGD, DNAJB5, ESCO1, PHTF2, SYTL1, TAP1, CDS2, INO80E, STEEP1, CCNA1, FKBP2, FOSB, CD38, P2RY6, SPOCK2, PPM1D, VPS37B, MT-ATP6, SPOCD1, DAPL1, CPSF3, TPX2, TM4SF1, PSMB6, TARS2, NICN1, CTSC, NCKAP1, ABCC2, OSBP, SMPDL3B, DNTT, DNASE2B, PUM3, TXNIP, RBFOX1, CYB5R1, CCDC171, MCM6, COL6A3, EPS15, RRM1, PLEKHH2, AFP, PPIL2, MRPL54, COL6A2, MFAP5, HOXB2, GET4, CCNB2, MYO1B, ATG7, FEM1A, ZBTB39, PATJ, GYS1, FOLR2, CEP250, SERPINB9, DBN1, ZC3HAV1, HK2, QNG1, ATXN3, CDC20, YWHAB, DPY19L1, FCN1, TK1, TCF7, RIOX2, CAVIN1, RAB33A, RASSF4, KLHL27, NOG, CCT4, VPS26C, CCR5, SLC25A5, WNT5B, CHUK, MRPS5, ANKRD31, CHD9, UST, PRRX2, HSD17B4, NPEPPS, CSRNP2, CD9, PGS1, TUBA4A, POLR1H, SLC44A2, GSTO1, SKP2, PLEKHA1, MX2, CAMK4, DDO, RALGDS, UNC5CL, S100A9, CCS, GRIN2B, NEURL4, STX2, DRAM1, NDRG1, TRIM37, ANO3, SLAMF6, UBXN2A, TOMM20, DUSP4, SYT16, OXR1, BCL2L1, CMPK2, ITGB3BP, SEMA6B, FILIP1L, SNX19, RNF8, CPQ, VDAC1, SMCO4, NPC2, CAMK1, PARP9, HPSE, SPOP, TNNC2, MYO1C, AMPD1, CES1, KCNU1, ATP7B, DDIT3, PBX2, NOP56, CDKN2D, MRPS23, CCN6, LYN, CD52, MOS, ECHS1, PLXNB2, TPPP, CYFIP2, CD8A, URM1, MYB, HERC5, HOOK1, FOXN2, PAX7, CSF2, KALRN, SPATA6, LIMK2, ZFP36L2, TMEM9B, OAZ2, CXCR3, PPME1, NXPH1, ERRFI1, MTSS1, S1PR1, SF3A2, GCK, CSF3R, ACBD6, ZDHHC7, CNPY4, UBAC1, ATP6V0E1, GNAI2, PLAC8, MPP1, TMPRSS13, ITK, SLC16A5, ZNF740, ARMC8, NT5C, PHTF1, SLC2A3, DYRK3, GSAP, HNRNPDL, PEA15, SLC5A2, CCDC152, ASCL2, ACADM, CSNK1E, IP6K1, TRDMT1, ADRB1, PGRMC1, IFITM3, MUL1, GABARAPL1, OSM, ZBTB20, IRF1, FAM169A, RUFY3, CD1E, NOP53, RSL24D1, SPATA13, UBE2J1, RASL11B, MBLAC2, SHROOM3, ADGRL2, PROB1, SMPDL3A, P2RX5, RBM17, RIPK3, TTC39B, IL15, SLC25A33, NUDC, CCR2, TCF19, FBLN1, FEN1, ATP2A3, MIMS1, LXN, SOCS3, KLF3, FGA, ITGAL, MORF4L2, KDM4C, TGFA, ERCC2, GLT8D1, LPIN1, MCOLN2, ADK, TSPAN32, CDC6, PAK1, CAMSAP1, EEF1B2, KCNIP2, POGLUT2, LY6D, ZNF8, GLO1, ATF6B, DGKA, PADI2, GINS3, ZFP14, SIRT2, MINDY3, BZW2, CAPNS1, ITGB7, ATF5, HSPB1, CDIPT, DDX60, CXCL11, RPS25, NDUFV3, ELOB, ZMYND11, H2AZ1, S100A6, SNRK, FOLR3, GUCY2D, PIM2, WASHC5, FAM135A, COQ9, SUN1, CD14, TPST1, NFKBIA, USF1, GRINA, TDRP, CXCR5

Column: cir-22-0040_supplementary_tables_s1-s7_suppst1-7.xlsx-Supplementary_Table_S3-Unnamed_21
Caption: Click here for additional data file
Genes (546): LAP3, SLC25A13, LAMTOR4, HAPSTR1, SMAP1, SH2D2A, ACYP1, CD83, BTG1, MTMR1, GLRX2, IL9R, UHRF1, EIF5, NPTX2, GPBP1L1, SLC41A2, TIPIN, CLTB, ASAP1, IL1R2, RAP2B, RPL31, TUBA4A, RNF19B, UBOX5, PPT2, NT5E, MYO7B, NEURL1B, ATF3, SQOR, TKTL1, JARID2, TJP2, LALBA, SLC6A13, TIPARP, PIK3CD, RHOF, OGFOD3, TANC1, PHF1, CKLF, DNTT, NQO2, RPL6, CYRIB, RAP1B, TMEM71, EMP1, LLGL1, PTPRF, PARP8, ARPC5, SPTBN1, CTDSP1, PPM1B, PARP15, R3HCC1L, TPX2, COL4A2, LGMN, NEK2, NECAB2, CORO2B, SKI, IFI35, MNAT1, TEX29, GCM2, ENG, CLCN6, ADTRP, ANKMY1, TOR1AIP1, GPR183, C11orf68, ZC3H12A, FBXO34, ALS2, PPID, BRCA2, ZBP1, RGS2, ALPK2, DOCK3, VCL, TNFSF14, GZMB, NSMCE1, CUL2, CKAP2, AMMECR1L, GKAP1, CHAD, KRT1, SDF2L1, CHRNA5, RUVBL1, MAGEL2, SPSB3, ARHGAP15, GEMIN8, TSGA10, STT3B, ATP6V0D2, ADAT2, IFIH1, YES1, RTF1, PTK2, CPEB4, PYGL, GRAP2, ZNF217, RHOB, CD3E, LNX2, AHCY, ITGAM, CD1D, HEXB, VPS37B, ME2, IQGAP2, TTC32, MRPS10, TTC17, MIDN, CD180, ADAM28, MLF1, CDK6, HSPA13, ACOT7, FAM89B, INHBA, PSMC3, SMC2, GEMIN6, NUCB2, ELOVL5, ADK, SDE2, IKBKE, CD244, KANK3, PRKCD, SESN1, BACH2, JPT1, SYT11, ALDH2, TNFAIP2, FXN, FXYD1, SLC24A1, H4C3, DNTTIP1, LGI2, RCOR3, HCFC1R1, SMIM14, PPP3CA, HSD17B11, IFT74, F2R, VPS26C, NCR3, PML, TFEB, MAT2A, LBX2, ELP5, FH, ITM2C, GARNL3, CRIP1, STAC2, ARFRP1, HSBP1, CALHM6, RELT, BCL2A1, CDC23, MX1, CD72, PTCH1, ZC2HC1A, PDCD1, GPR137B, FOSB, FBXL4, GPHN, FBXO8, C1RL, RPS6KA1, HERC1, LMNB2, VCAM1, ARRDC2, TMEM144, CCR5, RPL13, EEF1G, BLVRA, TIMM10B, KLRC4, ACTR3C, HMGA2, CHMP4C, PCNX3, TCTN2, SEC11C, DDHD2, DNAJC1, WWP2, SRF, PLP2, PERP, GINM1, PYHIN1, ELMOD3, HTRA3, TRAF3IP3, SDHC, MYC, YBX3, MND1, FXR1, TGFBR3, LMBR1L, ALG2, THYN1, SPEF1, DPP3, FYRD1, KLF2, CDK17, PRKD2, PLIN3, LDLRAP1, PRR13, BUB1, CRYAA, CD7, ANLN, SERPINB5, OXSR1, HSPA1B, COPE, RAE1, ATL2, DNAJB1, PPP1R3B, CTNNAL1, SLU7, SPRED3, TMEM50B, MYO1F, RAB33B, MGST1, LGALS3BP, SLC49A4, ZEB2, HOMER3, SOS1, GOLGA6L2, BTG2, PLK2, USP18, TUBGCP2, PILRA, EPAS1, SCHIP1, VPS28, FAM187B, SUV39H1, BCAP29, LPGAT1, TPBG, CDH10, MAPRE2, CABLES1, ZKSCAN4, BAG2, EPS8L1, KRT80, CCND2, NDUFB3, KIR2DS5, TSPAN4, MRPL20, FAM110C, PACSIN1, FYN, AKAP6, AP4B1, BRCA1, PCDHB2, CUTA, TUBB4B, IRF1, ITGB7, PLAAT4, SEMA4C, FAM53A, CCNE1, KIFC1, TNIP3, CTPS1, CD40, CFAP276, NDUFB6, PKP3, FBXL6, RACGAP1, TIMMDC1, MBD2, RPSA, CDK1, LCP1, SRP54, EPS8L3, LONP1, PSMD12, OGT, SLC4A4, RAB23, EPCAM, SNX2, TESK1, SS18L1, ARHGEF1, TGDS, IGFBP4, AGPAT2, SERPINB9, ABCD2, PRDM1, MC3R, PSME1, GRSF1, PTPRE, TRIM10, GPR155, STAG3, TRIM14, CDIPT, ALKBH8, ABCD3, RFLNB, HSP90AA1, XPOT, NDUFA13, AJUBA, KLRC1, BST2, RPL22, HFE, PLEKHM3, IGF1R, RFX4, RPL23, HNRNPA3, KLHL21, BIRC5, NCALD, RPL30, LGALS1, IL6ST, LMO2, MAP3K7CL, ATP6V1C1, UBE2D2, AXL, RPN1, ASTE1, DIP2B, CNRIP1, UBASH3B, LMNA, LIFR, IL2RG, VDR, ZNF148, TMEM268, SLC75A1, CCS, RTL8C, CENPA, NUMBL, PICK1, RREB1, SRSF2, TMEM59, SLCO3A1, NGFR, TAF6, RAMP1, UBASH3A, DTX1, LPIN1, PAQR3, TDRD12, GRINA, ARRB1, C21orf91, PTGDR2, ATP10A, IRS2, LRATD1, CCNC, ALDH3A2, PCGF5, PGAP6, CCPG1, CDC25B, COL4A1, CDK2AP2, TAP1, DUSP4, ST3GAL6, CDK4, AARS1, DUSP1, ARHGEF6, MOV10, ELOVL6, IL10RB, MRPS25, ELMO3, KLHDC2, GHSR, GGA2, CSRNP2, RASSF7, ZFC3H1, LPAR6, BMP2K, KPTN, RANBP1, ADGRL1, PCDHGA10, HLA-DRA, GEM, FKBP4, TIMD4, TNFRSF1B, PSME4, ALDH5A1, APOBEC3B, TNFRSF18, PRUNE1, ZBTB20, POLR1D, SLC4A8, SULT1B1, DPP8, CCNA2, NOVA1, HDAC5, DHRS1, AHSG, NUP37, ST6GALNAC5, VAPA, SLC35B1, ULK1, RIGI, CD3D, CSGALNACT1, LSM12, HIC1, DTL, RNF41, CXCL3, GCLC, FUT2, PLA2G7, CCDC120, PRKAB1, GPR6, PTMS, CACHD1, CR2, RGCC, NUDT1, ZNF683, NME3, GRB7, ASB16, SLC50A1, MRPL17, RAB29, BCL7A, FOSL2, SENP1, TCF7, UBE2S, FTL, MARF1, FAHD2A, STX7, AGER, OAS2, BCL6, CNOT6L, RPL18A, PITPNA, WIF1, DGKH, STAT5A, OSBPL10, TTF1, SAFB, RNF213, LHX3, DVL1, CD274, SMIM5, TPI1, NDUFB7, BEND6, NOS2, PRR5L, HLA-A, SCFD1, FJX1, RPS3, EML2, PGK1, IPO7, KSR1, TUT7, OXCT2, CXCR6, ZNF821, TMEM158, RASSF3, TMEM63C, VAMP2, COQ8B, NRP1, C2orf69

Column: cir-22-0040_supplementary_tables_s1-s7_suppst1-7.xlsx-Supplementary_Table_S3-Unnamed_22
Caption: Click here for additional data file
Genes (533): AQP9, RPLP2, TREM2, NPAT, NXPE3, ARHGAP6, LTB, PPARGC1B, TNFRSF17, QPRT, CCL5, KHDRBS3, BAP1, PRRC1, KIAA1958, GBP5, EGLN3, ATP5F1A, ALLC, ZNF189, BEND5, LZTS1, TMEM126A, IDO2, PID1, NYAP2, UBE2F, CASP9, MRPL52, EHD4, CFAP20, SPTB, DUSP14, DUS3L, NUDT4, KLRG1, GPR155, GABPB2, TCEA1, CYB5R2, HNRNPH2, C12orf75, PDE7A, TUT7, YIPF5, RALGPS2, NRIP1, H3C10, TNFRSF4, BEND4, MRPS18B, DMXL2, TOP2A, DDB2, SIK1, FGF13, FAS, EPSTI1, RHAG, TUBB, GULP1, CDT1, EPHX1, SLC2A1, ANO8, CDK11B, TAMM41, CTSF, SGCE, USP7, BUB3, PLCD1, WNT4, ABTB2, IP6K1, ARHGAP39, UGCG, OVGP1, CASP4, STK10, AMIGO2, IFI27, PTGER2, ZNF814, CRACD, RAD21, HACD3, RIPOR2, LIMK1, CMSS1, DAP3, KCNAB1, POP4, CALM1, CEP83, RANGAP1, DMPK, RNF144A, PHF20L1, ELL2, ERCC2, CDH19, SMNDC1, PPCDC, DRC1, KRT73, RERE, SLC25A18, ACTN1, C2, SH3BP1, CEBPD, KLRD1, PIK3R3, CYP7A1, PLEC, PPARG, PTPRJ, SPRY4, PEPD, ELOVL6, TGM1, ICOS, ZMYM1, ABCC5, RPL10A, RC3H1, INPP1, KIF16B, BSDC1, DDX4, ACKR1, ASH1L, CD300A, PHF21A, MT2A, CUX1, S100A11, NISCH, CYP2J2, RANBP2, CD81, EED, TRIM13, EZH2, CD7, ACTRT3, GAS7, SPC24, TMED10, CARNMT1, LSM14B, SIAH1, CSNK1E, NDC1, LXN, MICA, CPEB3, KCNJ8, ISG20, WNT3, NME2, GPANK1, ADK, GNAT2, VPS33A, SLC30A4, C5orf34, EEF1AKMT1, TBL1XR1, C21orf91, HIF3A, HAO2, S1PR1, CWC22, ZFHX3, DAO, SERHL2, TSPOAP1, CRTAP, FMO5, ITGB1, CXCR4, BUB1B, IFRD2, RGS10, S100A6, BIRC3, SLC43A3, XIAP, ENC1, YWHAQ, ZFYVE1, RAMP1, LPIN2, SH2D3C, CXCL10, SLC35D4, LYN, CKMT1B, FBXO28, UGT2B4, IDO1, TAPBP, ARID5A, GPR65, TET3, AKR1B15, CRTAM, ARHGAP5, SLC15A1, TMEM147, PTGFRN, PANK4, INSM1, KIR3DL3, RASL11B, RPLP1, CD209, WDR75, RCC1, ZNF324, PRR13, PLEKHA1, SAMSN1, TRAM2, CRISP2, ZNF597, IQGAP2, TMEM50A, TGIF1, AP3S1, RASGRP1, ARAP3, CNTFR, BAHD1, PIK3R1, CYRIB, PALD1, RNF125, EMP1, MED12, NR1I2, CST7, NPM3, ELMOD3, CAPN2, KRT2, ERLIN2, SKP2, UNG, CD69, ACSL3, GRID2IP, ARGLU1, SLC12A7, DHCR7, GOLGA8B, MSMB, YWHAE, TBC1D12, LEFTY1, BCAT2, PALB2, EIF3A, NR1D2, ENO1, CD302, GNL2, DENND5A, WDR44, PDE2A, TXK, TECPR2, LETM2, ANXA1, TNFRSF8, ZNF112, TP53INP2, CD300LG, CD79B, TGDS, CPQ, WBP1, PRKCB, CTBP2, MYBL2, GFM1, FAM107B, RNF167, STK38, GZMM, CAV1, NHSL2, PATJ, S100A1, GZMH, TSPAN31, DNAH6, CDH18, EVL, SLC51A, TNFRSF18, RPS21, ZNF683, RPL37A, FAM9B, PAM, CD58, ATF6, TRIO, RDH10, PFKFB3, RPL4, PCYT1A, BOLA3, IST1, CCR7, DONSON, CANX, ING2, AGPS, EIF3K, FABP5, HOOK1, ZNF496, RNASEH1, PIK3R5, SEC14L1, TMEM9B, MYO1F, ANKRD40, LYL1, TUFT1, APOOL, AFDN, DUSP2, COX6C, PARP14, RSRP1, HOPX, STAU2, NDUFA10, ZBTB33, ARAP1, HMMR, LAMP2, ZSCAN31, SERPINA12, S100A4, DAPK1, SMARCD1, NCKAP5L, SPPL2B, SREBF2, COXFA4, TMEM41A, TSPAN13, HLA-DRA, TSNAX, ZFAND5, PRKD1, GADL1, SLC4A11, ATP6V1E1, NXT1, LDHB, POLM, DUSP4, H2AC14, ADAM11, MSRA, CCDC92, ZNF862, KCNB1, DIAPH3, FYB1, SLC25A10, RFLNB, ITGAX, LAIR1, MYCL, DNAH5, SELL, PDXK, SH3GL3, TMEM163, PAMR1, BRAF, PPP3CC, ZNRF1, TRMT6, SETD1B, SELP, SCN1B, CLEC5A, PRKX, PRF1, OR5P3, ADGRG5, TRIM56, FHL1, STAT1, SOWAHA, ALG6, USP18, IRF7, PRRT1, KIF11, PMEPA1, NUF2, ZNF106, TFEB, ARHGEF12, IRF2BPL, SLC7A8, SPTLC1, CUZD1, CFAP36, RETREG1, SLC30A1, ERP44, SPC25, GPA33, ZNF827, CENPA, SIDT1, ZFP36, PDSS1, SELPLG, HASPIN, PGAM1, DCTN2, GLRX, XRCC1, PKIG, PPY, NCEH1, NUDT16L1, PDLIM4, SDHB, NCAPH, UTP18, TPM4, FCER1A, CHMP1B, RTN4, ECHDC3, SIT1, GALNT7, CLCN4, GLIS1, STT3A, CASP6, TIPE1, ARNT, GMFG, BCLAF1, DRD5, RPL11, ATF3, TMPRSS15, PIK3IP1, LIN7A, RBM4B, WDR33, MAPRE2, HPCAL1, CDC14C, MYH14, CORO1A, SASH3, NOTCH1, NT5DC2, CD8A, DNER, CYP8B1, CDH2, CPVL, MEX3D, MIDN, CD40, DDX1, TAMALIN, PXYLP1, INPP4A, NAB2, ZNF35, AP2A1, SCN2A, LCP1, QKI, WDR4, HRAS, MCMBP, PLAUR, LRRK2, HSD17B7, HPS6, UBA7, CLIC4, CD244, C1R, HPSE, SOX21, BRI3, VSIG4, CDIPT, TAF5, ID3, NDFIP2, MYO9A, NINL, TBC1D4, ACP5, AGFG2, NUDT3, CCNA2, COPS7A, DGAT2, AOPEP, MAD2L1, FCMR, CTNNAL1, FOXJ2, IL20RA, BMAL1, TUBB2A, ANKRD13A, ESRP1, CCDC138, TAP2, PDE8A

Column: cir-22-0040_supplementary_tables_s1-s7_suppst1-7.xlsx-Supplementary_Table_S3-Unnamed_23
Caption: Click here for additional data file
Genes (527): TCF7, GIMAP5, TNNT2, LAMB3, GNAT1, UQCC3, ATF6, LIAT1, MGAT1, TNIK, ABLIM1, EIF2AK4, TBC1D30, GRHL1, EPHX1, CDK19, ZG16, IER3, KBTBD11, GZMB, SYT7, PABPC1, TMC6, SERPINI1, TACC2, BATF2, VPS37B, PRKD2, WDR44, CHD1, RGS4, NT5C3B, TMEM86B, TXNDC16, DHRS1, TGOLN2, NCR1, HMOX2, LHX1, SNX1, SEC14L1, QRFPR, LAPTM5, ANKRD45, AKR7A2, MTMR3, EME1, HSPA5, SLC44A2, SDF2, PSPH, STAT1, BCL2, SLC7A11, HSD17B10, TRAM2, DDX17, ANXA2, ACTR6, NFKBIZ, HAUS6, E2F3, NOP10, LAMTOR3, UBASH3B, PTPN6, CD7, IFITM1, SESN1, NCKAP1L, IFI27L2, FBXO9, SLC34A2, MCOLN3, DDR1, PDGFA, RPS6KA5, UBE2G1, ZNF438, CTPS1, SOD1, PNPLA3, KDM1A, PPP3CC, SH3RF1, LPIN1, FAM177A1, ATXN1L, MYL4, CCL7, ENTPD1, SRSF6, SLC29A3, MAF1, MAGEH1, LAT, SPATS2, AIF1, RALA, MAPRE1, PLAGL2, GTF3C2, HMOX1, GSTO1, PBK, SLC25A10, NAA50, RALGDS, CAPG, PLEK, C16orf54, SRPK1, PHLDA1, SETX, DCUN1D3, CDCA3, TRERF1, VSIR, PCBP1, TMEM230, ETNK1, IL6R, ZBTB1, RHOBTB3, CST6, RUNX3, CD55, PDPN, LAGE3, ETS1, MAVS, EXOC2, EPN3, FKBP1B, GPSM3, PRPF18, GBP2, P3H4, EMILIN1, MTA2, PHETA2, FAAP100, CACNA1H, NSL1, ARHGEF16, HMX3, ARHGAP18, TSPAN32, CTNNA1, MAGED1, RNF213, GOLGA8H, AP1M1, ELL2, C12orf56, CD86, NCAPH, AMN1, ZNF217, ERRFI1, DENND4C, SPAST, FAM168A, SNRPN, ELAVL1, EFCAB14, TRIM21, CDK1, ALYREF, IRF7, TAGLN2, BCAR3, NAB2, FAM171B, MDP1, MTCH2, CYFIP1, TTC3, IQGAP2, BEND5, FBXL8, NGB, CENPF, HTRA1, CLCN5, LGALS3BP, TAF12, BUB1B, COLGALT1, LRP10, NUSAP1, LDAF1, INSR, IGFBP3, TSPYL4, TGDS, JAML, UBXN11, EML5, TPRKB, GTF3C3, MAD2L1, POLR2L, JPT1, AMZ2, PRICKLE1, ANGPTL2, FAM53C, DUSP9, XRCC1, TGIF2LX, RAB5C, CISD3, EMB, DUS2, CD9, EXD2, TLR4, FGFBP2, ACSBG1, NRAP, ELMOD3, SULT1B1, MEF2C, MYC, ALDH7A1, KCNJ8, COX6A1, CXCL13, CKMT2, COMP, AURKB, SERINC5, PPRC1, HK2, IBTK, ZCCHC18, TUBA8, EIF5, IGFBP4, IVL, GABRD, FBXO4, MYADM, ARHGEF4, HNRNPUL2, HNRNPUL1, PERP, CTSD, RAMP1, FOXA2, PDZRN3, TM7SF2, HNRNPA3, TOPBP1, PSME4, CNN1, KARS1, FOXO1, GABBR1, ADD3, KRT72, KCNMB1, SAMSN1, LRRC59, RNF168, EPS8, NCEH1, TNXB, PRKDC, CD244, CARD6, CST7, CCDC112, CDC42BPG, TRMT44, PRRT2, RHOC, PGM1, LPCAT1, TIE1, DYM, ITM2A, NDUFS8, WDHD1, DNAJC9, CFAP418, VNN1, GPR107, CD19, CSE1L, PARD6G, TRAF1, MT2A, ADIPOR2, KRT73, SLC30A2, OCM, EGR1, DHX58, BSG, SLAMF1, ST6GALNAC1, LAMB1, POLD3, PHB2, ASB13, ZNF575, RPL39, ELL, SIDT1, TMPRSS7, STARD10, LAMC1, PPIC, SNRNP35, CLEC2B, MAFG, CITED2, SERPINB9, NUCB2, CEP70, RSPH9, RGS2, PDIA5, NEDD4L, ENDOD1, ZNF202, AP1B1, EIF1, FCRL6, NCR3, BEND4, STK38, EPS8L1, AMTN, CBR1, ANAPC2, DUSP1, CYBA, TMEM128, EDEM2, ATP2B4, EIF2AK2, AGL, BOLA2, C4B, FDX1, PDGFD, EGFLAM, ITGAX, FGR, CDC25C, EIF4A2, C1orf122, TNFRSF25, GARIN5A, CXCL2, PRCC, CNOT1, CMSS1, NUTF2, MAP3K8, SSH2, NDUFA7, NID1, LIF, GSDMD, CMTR1, GPRIN3, SCN1B, HOPX, CYLC1, MDN1, GNB5, B4GALT7, LSM1, FBXL5, AP1S1, MYO7A, TMCO4, SOCS3, MED13L, ZKSCAN1, ANKRD10, GPD1L, TNK1, WNT5A, CGN, DVL1, SLC25A6, MICALL1, NREP, NPHP4, DUSP14, XKRX, BTK, TRIP6, CCNT2, MDM4, ZER1, TENT2, LYRM4, EID1, LYRM7, VTI1B, IL21, ADRB2, AKT3, ZNF282, HDAC5, SLC25A37, IL4, SP110, SIPA1L3, KIAA0319L, FHL1, GRIN2C, HNRNPH2, FSCN2, PPM1F, CCL26, NIBAN1, GAB1, ITGB8, NRP1, TENT5C, CTLA4, ATP8B4, SRGN, TOGARAM1, CACYBP, INMT, KLC1, SLC1A2, BIRC2, NFATC3, H6PD, MYO1F, POU2AF1, PDS5B, SERF2, SPICE1, HECA, CCL5, UBE2C, DEPDC7, PTTG1IP, RAB32, RPL13, RAB14, CS, H4C3, DDX56, ZEB2, ITGA4, NTN5, SSMEM1, SERPINB2, HS3ST1, VCP, SH2D2A, LBX1, IRX3, PIK3AP1, PLEKHA1, CC2D1A, PTPRK, TRD, DDX39A, RNH1, GPR174, DPP3, BSDC1, IL11RA, TES, STXBP1, ZNF566, PGM5, DPYD, CD1D, TPRN, TMEM25, RASA3, PACC1, GNPTG, FAM204A, CARD11, ISG15, ARFIP2, CFAP52, SH3BGRL, COQ6, SORL1, MED18, SEMA4F, APOF, ZNF70, SERPINB8, CSRNP1, TOP2A, ZNF154, ZNF281, KBTBD6, NOTCH1, C12orf75, EPCAM, ECHDC1, PLP2, SNRK, WAPL, IRAK3, FMNL2, KIF5C, TWF2, SIRT4, SLC7A7, NEU2, RPL10, R3HDM4, TUBA1A, PRF1, BLTP3B, ZNHIT6, EEF1A2, LYN, SMC2
